Gene lists read by software from the paper's tables and supplementary files (Rummagene). Names were converted to human gene symbols, whatever the organism studied; row order is not kept.

Genes (5): CD274, ISG15, IRF7, MX1, PDCD1LG2
Column: 42003_2026_10378_MOESM3_ESM.xlsx-Fig2A-Unnamed_1; 42003_2026_10378_MOESM3_ESM.xlsx-Fig2B-Unnamed_1; 42003_2026_10378_MOESM3_ESM.xlsx-Fig2C-Unnamed_1; 42003_2026_10378_MOESM3_ESM.xlsx-Fig2D-Unnamed_1; 42003_2026_10378_MOESM3_ESM.xlsx-Fig2E-Unnamed_1; and 2 more

Paper: PMC13493812
